Paper: PMC4436109
Source: Rummagene, which extracts columns of genes from supplementary tables. Genes are given as human symbols even where the study used another organism, and not in the table's order.

Column: 13046_2015_Article_150.nxml--Unnamed_0
Caption: fold change in an independent dataset of ER+, lymph node-negative breast cancer patients from (GSE7**3**)  37 DEGs significantly associated with distant metastasis (DM) in ER+, TAM-treated patientsTreatment:Patient #:GeneACADMAHSA1ARIH2ATP5C1ATP5F1CENPTCSMD1DLSTEEF1A2ETFBGTPBP4HSPA9IDH1MED23MYCNNADKNDUFA8NDUFB5NDUFS1NDUFS7ORMDL1PAN2PCMTD2PPIFPTCD3PTPN18RAB11BRAB21RARASDHDSLC35E2SPTLC2SUCLA2TIMM17ATRRAPTSPAN8UNC50
Genes (31): ACADM, ARIH2, ATP5F1C, ATP5PB, CENPT, CSMD1, DLST, EEF1A2, ETFB, GTPBP4, HSPA9, IDH1, MED23, MYCN, NDUFA8, NDUFB5, NDUFS1, NDUFS7, ORMDL1, PAN2, PCMTD2, PPIF, PTCD3, PTPN18, RAB11B, SDHD, SLC35E2B, TIMM17A, TRRAP, TSPAN8, UNC50
